Gene lists read by software from the paper's tables and supplementary files (Rummagene). Names were converted to human gene symbols, whatever the organism studied; row order is not kept.

Genes (16): ACSL1, APOM, CES3, DBI, DGAT2, DPYD, ELOVL2, G6PC1, GABARAPL2, GADD45A, LCAT, NME4, NPC1L1, RAB39B, SOAT2, ST6GALNAC3
Column: 12864_2025_Article_12208.nxml-Table_2-Symbol; 12864_2025_Article_12208.nxml-Table_3-Symbol

Paper: PMC12593845
